Gene lists read by software from the paper's tables and supplementary files (Rummagene). Names were converted to human gene symbols, whatever the organism studied; row order is not kept.

Genes (20): BAD BGLAP CCND1 DCX ERBB2 JAK2 LPL NANOG PAX6 PCNA POU5F1 PPARA RRM2 RUNX2 SIRT1 SOX1 SOX2 SRC STAT3 TCEAL1
Column: main.nxml--Primer
Caption: oncogenesis (Ras, HER2, SRC, and C-Sis), and apoptosis (p53, BAD, and p21) were measured. **Table 1**  Primers used for qPCR. To examine the proliferation and multi-differentiation effects of 2D and 3D systems on THSG-treated DPSC, the mRNA associated with proliferation (PCNA, Cyclin D1, RRM2, and SIRT1), adipogenesis (LPL and PPAR), neurogenesis (PAX6, DCX, and SOX1), osteogenesis (ALP, RUNX2, and BGLAP), pluripotency (NANOG, POU5F1, SOX2, LIN28, JAK2 and STAT3), oncogenesis (Ras, HER2, SRC, and C-Sis), and apoptosis (p53, BAD, and p21) were measured. All genes expression levels are normalized to 18S reference genesPCNACCND1RRM2SIRT1ALPRUNX2BGLAPLPLPPARPAX6DCXSOX1NANOGPOU5F1SOX2JAK2STAT3RasHER2SRCC-Sisp53BADp2118S

Paper: PMC8740205
